Paper: PMC2889291
Gene lists read by software from the paper's tables and supplementary files (Rummagene). Names were converted to human gene symbols, whatever the organism studied; row order is not kept.

Column: v1.xml-Table_1-Analyte
Genes (8): CALCA, CCL2, IL10, IL13, IL3, IL4, IL5, IL6
